Paper: PMC5752451
Gene lists read by software from the paper's tables and supplementary files (Rummagene). Names were converted to human gene symbols, whatever the organism studied; row order is not kept.

Column: oncotarget-08-108392-s003.docx-0-Gene_symble
Caption: extraction. Beacon Designer 7 was used to design specific primer pairs used in qRT-PCR (**Supplementary Table 3**)
Genes (13): ARSJ IL17D INHBE KLHL26 CASP1 NLRC5 F2 ACP3 CASP6 CAT ANGPTL4 IFIH1 IRF6

Column: oncotarget-08-108392.nxml--Gene_name
Caption: showed that 58 DEGs involving immune response had been identified under pIC challenge (Table **2**)  DEGs typically involved in immune responsesHSP70HSF5HSP25AHSA2HSP83HSP90HSP22F5FGGF7TECTAPLAUF12HPF9C1qLC8BC7CTL6NLRC5TLR1NLRP9NLRP4NLRP3SRCR5DCTL9APGRP-SDPGRP-SC2MDA5ITLN1SRCR4DCDH23LITGB4CLDN11IL17DTNFαIRF6IL17DRINHBEIFI44FADDIAPPKACAAP1AIFM2CASP2TNFRSF6CASP1CASP8TRAF2CASP3CASP7TRAF3TRAF1TRAF6MyD88CASP6TNFRSF16
Genes (41): F9 TRAF1 TRAF2 INHBE CASP6 IFIH1 IRF6 C8B NGFR NLRC5 F7 CASP7 CASP1 PLAU C7 F12 FAS CAAP1 HSF5 HSPA1A NLRP9 NLRP4 CLDN11 IFI44 HSPB8 IL17D NLRP3 CASP3 TECTA FGG TRAF3 AIFM2 CASP2 F5 HP ITLN1 TRAF6 CASP8 ITGB4 FADD TLR1
